Paper: PMC4027966
Gene lists read by software from the paper's tables and supplementary files (Rummagene). Names were converted to human gene symbols, whatever the organism studied; row order is not kept.

Column: v1.xml-Table_4-Chr
Genes (5): ATP6AP2 MAPK4 RAD51AP2 RBFOX1 VSNL1
